Source: Rummagene, which extracts columns of genes from supplementary tables. Genes are given as human symbols even where the study used another organism, and not in the table's order.

Genes (514): A2M, AASDH, ABCC4, ABHD11, ABI2, ABR, ADAM10, ADAMTS17, ADAMTSL2, ADGRG1, AIDA, AIG1, ANGPT2, ANKAR, ANKRD13C, ANKRD44, ANKUB1, APBA1, APBA2, APBB1IP, ARFIP1, ARHGAP17, ARHGAP22, ARHGAP27, ARHGAP31, ARHGAP32, ARHGDIB, ARHGEF6, ARID1A, ARL17A, ARL5A, ARL6IP5, ARMH4, ARRB1, ATF2, ATF7IP2, ATM, ATP8B1, ATPAF2, AUTS2, AZIN2, B4GALT4, BACE1, BCAR3, BCO2, BIN2, BLNK, BLTP3B, BROX, BTBD7, C11orf65, C12orf75, C12orf76, C1QC, CAB39, CACNA1A, CACNA1D, CALCOCO2, CARMIL1, CBL, CBR4, CCDC50, CCDC6, CCDC66, CCDC92, CCND2, CCND3, CD226, CD37, CD4, CDC14A, CDH23, CDIN1, CDKN2A, CDYL, CECR2, CEPT1, CERS4, CFTR, CHIC2, CHPT1, CHSY3, CKAP5, CLIP2, CLSTN1, CMTR2, CNOT4, CNPY3, COA1, CPED1, CPVL, CREB3L2, CREBL2, CREG1, CRLF3, CSF1R, CSF3R, CSGALNACT1, CTBP2, CTNNA3, CTSS, CTTNBP2, CTTNBP2NL, CX3CR1, CYFIP1, CYSLTR1, CYTL1, DCAF10, DCAF17, DCAF6, DCLRE1C, DCP2, DENND11, DIAPH2, DIP2A, DIP2B, DLEU7, DOCK8, DOK1, DPP8, DRAM2, DSCAM, ECHDC1, EED, ELK3, ELMO1, EML1, ENO4, EPC2, EPRS1, ERMAP, ESRRG, ETV5, EXOSC8, EXT2, FAM117B, FAM120A, FAM149A, FAM177B, FAM216A, FAM78A, FBXL4, FBXW4, FER, FEZ2, FGD2, FGD3, FGF20, FGL1, FIRRM, FLOT2, FNBP1L, FOXN3, FOXO1, FOXO3, FOXP2, FRMD4A, FSCN1, GAB1, GALNT10, GANC, GAREM1, GARNL3, GCNT2, GGT7, GIMAP8, GLCE, GLIPR1, GNPTAB, GPN3, GPR34, GRIK1, GRK5, GUCY1A1, H2AC6, H2BC18, HACD2, HACD3, HDAC9, HERC4, HLTF, HPS3, HS3ST4, HSPBAP1, ICA1, IFNGR1, IGSF21, IL6ST, INKA2, INPP5D, INSR, IRAG2, IREB2, IRF5, ITGB2, ITM2B, JADE2, JAK2, JAM2, JKAMP, KANSL1L, KATNAL2, KBTBD12, KCNIP1, KCNK13, KCNMB1, KCNQ1, KCTD12, KDM1B, KHDRBS3, KIAA0232, KIAA0930, KIF20B, KIF2A, KLHL18, KLHL8, KRCC1, LCORL, LHFPL2, LILRB4, LIMA1, LIPC, LMO2, LNPEP, LPAR5, LPGAT1, LRCH1, LRP4, LRRC69, LRRK1, LY86, LYL1, LYST, MACO1, MAF, MAGI3, MAN1C1, MAP3K5, MAP4K4, MAST3, MCCC1, MCF2L, MDM2, ME2, MED12L, METTL21A, METTL9, MFSD11, MGLL, MGST2, MICU3, MILR1, MIS18BP1, MOB1A, MOB1B, MORC1, MPRIP, MPZL1, MRPL3, MTCL2, MTDH, MTFMT, MTFR1, MTHFD1L, MTURN, MVB12B, MXD4, MYCBP2, MYO18A, MYO6, MYOF, NAA40, NAALADL2, NAP1L4, NAV3, NBEA, NBPF1, NCEH1, NCK1, NCOA3, NDRG3, NDUFAF6, NFATC2, NHLRC2, NIPAL3, NLGN4Y, NLRC4, NOD1, NOL4L, NR3C2, NSD1, NSL1, NUAK1, NXN, OPRM1, OSBPL11, OSBPL6, OXR1, P2RY12, P2RY13, P3H2, PAK1, PAQR3, PARP8, PCBD2, PELI2, PGCKA1, PGM5, PHACTR1, PHACTR2, PHF12, PIAS2, PIK3CD, PIP4K2A, PIP4K2B, PIP5K1B, PLA2G15, PLA2G7, PLAG1, PLAT, PLCL1, PLCL2, PLCXD3, PLD1, PLEKHG1, PLP1, PLPP1, PMS1, POFUT3, POLN, POLR1D, PPARGC1B, PPM1K, PPP1R13B, PPT1, PRAM1, PRDM11, PREX1, PRIMPOL, PRKCB, PRKCD, PRKD3, PRRG4, PSMA3, PSMG4, PSRC1, PTAFR, PTPN18, PTPRE, PTPRG, PURA, R3HDM1, RAB11A, RAB12, RAD52, RAP1GAP2, RAP1GDS1, RAP2A, RASA1, RASAL2, RASGEF1C, RASSF8, RBM19, RBMX, RCAN3, RCSD1, RECK, RELCH, RFX3, RGS10, RGS18, RGS19, RIN3, RNF125, ROR2, RPL7L1, RPS27L, RPS6KA1, RTTN, S100PBP, SALL1, SAMD12, SAMTOR, SCAMP2, SDCCAG8, SDK1, SEC61A2, SELPLG, SEMA4D, SERTAD2, SFXN5, SGK3, SHMT1, SHOC1, SHTN1, SIGLEC8, SIMC1, SINHCAF, SIPA1, SIPA1L2, SIRT1, SLC15A2, SLC15A4, SLC25A37, SLC29A3, SLC35E3, SLC35G2, SLC39A10, SLC47A1, SLC7A6OS, SLC7A7, SMAD2, SMCO4, SMIM14, SMIM35, SMURF1, SMYD4, SNX18, SNX2, SNX27, SORL1, SORT1, SPATA1, SPDYE3, SPECC1, SPNS2, SPOPL, SRGAP2, SRGAP2B, SRGAP2C, ST6GAL1, ST6GALNAC3, STAMBPL1, STEAP1B, STK17A, STK24, STRBP, STX7, SUFU, SUPT3H, SYNDIG1, SYT6, TAB2, TATDN3, TBC1D1, TBC1D4, TBC1D9, TBCA, TDRD7, TENM4, TEP1, TGFB1, TGFBR2, TIAM1, TLN2, TLR3, TLR5, TM6SF1, TM7SF3, TM9SF3, TMEM119, TMEM131L, TMEM156, TMEM168, TMEM243, TMEM65, TMIGD3, TMOD2, TMT1A, TMX1, TPM1, TRAF3IP3, TRANK1, TRAPPC8, TRIM13, TRIM22, TRIM5, TRIT1, TRPM3, TSPAN14, TTC13, TTC7A, UBE2E2, UBE3D, UBL3, ULK2, URI1, USP6NL, UVRAG, VAV1, VSIR, WASF2, WDFY4, WDSUB1, WIPF1, WIPF3, YPEL2, ZBED5, ZFHX3, ZFP14, ZFP36L2, ZFYVE9, ZMAT3, ZNF106, ZNF263, ZNF362, ZNF507, ZNF652, ZNF710, ZNF846, ZNG1A, ZNG1E, ZNG1F, ZNRF2
Column: mmc3.xlsx-TAM_markers_in_paired_data-Unnamed_1

Genes (70): ADGRL3, ADGRV1, AKT3, ARHGAP22, ARPP21, ATM, BCAN, CADM2, CDH20, CIRBP, CSF1R, CSGALNACT1, CSMD1, CSMD3, DDX17, DIP2B, DLGAP1, DPP10, DPP6, DSCAM, ERBB4, FAM149A, FER, FGF14, FRMD4A, GALNT13, GPHN, GPM6A, GRIA2, GRIA4, GRID2, IL1RAPL1, KCND2, KHDRBS3, LIFR, LRP1B, LRRTM4, LSAMP, LUC7L3, LUZP2, MAP2, MGAT4C, NALF1, NAV2, NCAM1, NCAM2, NLGN1, NPAS3, NRCAM, NRG3, NRXN1, NTM, NXPH1, OGFRL1, OPCML, P2RY12, PCDH15, PCDH9, PIEZO1, PNISR, RCSD1, SFMBT2, SMOC1, SNRNP70, SOX6, TBXAS1, TNR, UNC80, VSIR, ZBTB20
Column: mmc3.xlsx-TAM_markers_in_paired_data-Unnamed_2

Genes (84): ATP13A1, B2M, BIRC3, BRCA2, BST2, BTN2A2, CGAS, CLIC4, CMPK2, DDX60, DDX60L, EBI3, EIF2AK2, EPSTI1, ETV6, FPR3, GBP1, GCH1, GCNT2, GIMAP2, GMPR, HCK, HERC5, HERC6, HESX1, HLA-DQA1, ICAM1, IFI35, IFI44, IFI44L, IFIH1, IFIT1, IFIT2, IFIT3, IL15, IRF7, LAP3, LIPA, LYN, MCOLN2, MX1, MX2, NCF1, NFKBIZ, NLRC5, NRP2, OAS1, OAS2, OAS3, PARP10, PARP12, PARP14, PARP9, PDE4B, PLEK, PLSCR1, PML, RABGAP1L, RELB, RGS16, RIGI, RNF144B, RNF213, RSAD2, SAMD9, SAMD9L, SHROOM3, SIGLEC1, SP110, STAT1, STAT2, TNFAIP3, TNFSF10, TNFSF13B, TOR1B, TRAF6, TRIM14, TRIM22, TYMP, USP18, WARS1, XAF1, ZBP1, ZC3HAV1
Column: mmc3.xlsx-TAM_markers_in_paired_data-Unnamed_3

Genes (58): BAG3, C2, CD180, CD69, CEBPB, CUEDC2, CYTL1, DNAJA1, DNAJA4, DNAJB1, DOCK4, DUSP1, FOS, FTL, GALNT10, GPRIN3, HECA, HMOX1, HPGDS, HSP90AA1, HSP90AB1, HSPA1A, HSPA1B, HSPA8, HSPB1, HSPD1, HSPH1, IER5, INKA2, INSYN2A, JUN, JUND, KLF2, LCP1, MRPL18, NRG4, P4HA1, PADI2, PLAT, PLCG2, PP2D1, PPP1R15A, PRAM1, RASGEF1B, RGS16, RGS2, SH3D19, SHISAL2A, SHROOM3, SLC35G2, SRGAP2C, STIP1, SYNDIG1, TCHP, TECR, TTC7A, UBC, ZFAND1
Column: mmc3.xlsx-TAM_markers_in_paired_data-Unnamed_4

Genes (750): ABCE1, ABL2, ACOT9, ACSL1, ACSL4, ACTB, ACTR2, ACTR3, ADAM17, ADAM9, ADAMTS17, ADAMTS2, ADGRA3, ADGRE2, AFF4, AFTPH, AGFG1, AGO2, AKAP13, AKIRIN1, ALCAM, ALDH1A2, ALOX5, ALPK3, AMPD2, ANK3, ANKH, ANKRD22, ANXA5, ANXA7, AP1S2, APMAP, ARF1, ARF4, ARFGAP3, ARHGAP12, ARHGAP18, ARHGAP25, ARHGDIA, ARID3B, ARID5A, ARID5B, ARIH1, ARL8B, ARMCX3, ARPC2, ARPC5, ATF3, ATP13A3, ATP1A1, ATP1B3, ATP2A2, ATP2B1, ATP2B4, ATP6AP2, ATP6V0A1, ATP6V0D1, ATP6V0E1, ATP6V1B2, AZI2, B3GNT5, B4GALT1, B4GALT4, BAIAP2, BASP1, BAZ1A, BCL2, BCL2A1, BCL2L1, BCL6, BHLHE41, BICD2, BIN3, BNIP2, BTBD19, BTG2, BTG3, C3AR1, C5AR1, C5AR2, CA5B, CALM1, CAMK2D, CAPZA1, CAPZA2, CAPZB, CBLB, CCDC200, CCL3, CCL3L1, CCL4, CCL4L2, CCNH, CCNI, CCNL1, CCNT1, CD14, CD163, CD276, CD44, CD53, CD58, CD63, CD69, CD74, CD80, CD83, CD84, CD86, CD9, CD93, CDC42, CDC42SE1, CDK14, CDK6, CDKN1A, CDV3, CEBPB, CEMIP2, CH25H, CHD1, CHD4, CHMP4B, CHSY1, CLEC5A, CLEC7A, CLIC1, CMTM6, CNDP2, COL19A1, COPA, COTL1, CPEB3, CPEB4, CREM, CRK, CRY1, CSGALNACT2, CSNK1A1, CSNK1D, CSRNP1, CTDSP1, CTNNB1, CTSB, CXCL16, CYB5B, CYTH3, DAGLB, DAPK1, DAPP1, DBI, DDAH2, DDX21, DDX24, DDX27, DDX3X, DDX50, DENND1B, DGKA, DGKD, DHX15, DHX34, DLGAP4, DNAJA1, DNAJC5, DOCK4, DOT1L, DRAM1, DUSP1, E2F3, EAF2, ECD, EEF1A1, EEF2, EEIG2, EFR3A, EGR1, EGR2, EGR3, EHD4, EIF1, EIF3A, EIF3B, EIF4E, ELF1, ELL, ELL2, ELOC, ELOVL5, EML4, ENG, EPS8, ERC2, ERCC1, ESYT2, ETF1, ETNK1, ETS2, ETV6, EZR, F13A1, FAM107B, FAM20C, FAM53C, FBXL5, FBXO11, FBXO38, FBXW11, FCAR, FCER1G, FCGBP, FCGR1A, FCGR2A, FCGR2B, FGD4, FHOD1, FILIP1L, FLOT1, FLT1, FLVCR2, FMN1, FMNL1, FNDC3B, FOSB, FOSL2, FPR1, FTH1, FYTTD1, GABARAPL1, GABARAPL2, GABPB1, GADD45B, GATAD2A, GBP2, GFOD1, GK, GLDN, GLS, GMEB1, GNA12, GNA13, GNAI3, GNAQ, GNAS, GNB1, GPCPD1, GPD2, GPR183, GRAMD1B, GSN, GSPT1, GTF2B, GTPBP1, GUK1, H3-3A, HAPSTR1, HAVCR2, HBEGF, HECA, HECTD2, HIC2, HIF1A, HINT3, HIPK3, HIVEP1, HIVEP2, HK1, HLA-DOA, HLA-DPA1, HLA-DPB1, HLA-DQA1, HLA-DQB1, HLA-DRA, HLA-DRB1, HLA-DRB5, HLA-E, HMG20A, HNRNPA2B1, HNRNPC, HNRNPH1, HNRNPLL, HOMER1, HOOK3, HPCAL1, HSP90AA1, HSP90AB1, HSPA1A, HSPA1B, HSPA6, HSPA9, ID2, IER2, IER3, IER5, IFNGR2, IFNLR1, IFRD1, IKBKE, IKZF1, IL13RA1, IL15, IL17RA, IL1B, IL1RAP, IL4R, IL6R, ILRUN, INTS6, IPCEF1, IQGAP1, IRAK2, IRAK3, ISG20L2, ITGA4, ITGAV, ITGB1, ITGB5, ITPKB, ITPRIP, ITSN1, IVNS1ABP, JAK3, JARID2, JDP2, JOSD1, JUNB, JUND, KCNE1, KDM6B, KIF16B, KIF1B, KIFC3, KLF2, KLF6, KLF7, KLHL5, KLHL6, KMT5A, KPNA4, LAPTM5, LATS2, LCP1, LCP2, LHFPL2, LIMD1, LIMK2, LIMS1, LINGO1, LITAF, LONRF1, LPCAT2, LPL, LRRC41, LRRC8B, LRRFIP1, LYN, LYVE1, MAGT1, MALT1, MAN1A1, MAP2K1, MAP2K3, MAP4K3, MAPK6, MAPKAPK2, MAPRE1, MAT2A, MB21D2, MCF2L2, MCL1, MCTP1, MCUB, MDFIC, MECP2, MEF2C, MEF2D, MEGF9, METRNL, MGAT5, MIDN, MIER2, MIMS1, MIOS, MITF, MORF4L1, MORF4L2, MPHOSPH6, MPP1, MRC1, MRC2, MRTFA, MS4A4E, MSN, MSR1, MT2A, MTMR6, MYL6, NAA20, NAB1, NAB2, NABP1, NAF1, NAMPT, NANS, NCK2, NDEL1, NDRG1, NDUFAF2, NECTIN2, NEDD9, NEK10, NET1, NEURL2, NFAT5, NFATC1, NFIL3, NFKB1, NFKBID, NFX1, NFYA, NIBAN1, NIPA2, NKD1, NLRP3, NOL7, NPTN, NR4A1, NR4A2, NR4A3, NT5C2, NUDT4, NUFIP2, NUP58, NUP98, OFD1, OLR1, OPA3, OPRM1, OTUD1, OTULINL, PABPC1, PADI2, PAFAH1B1, PANX1, PAPOLG, PARVB, PDE3B, PDE8A, PDGFB, PDP1, PDPN, PEAK1, PER1, PER2, PFDN2, PGM2, PHF20, PHLPP1, PIK3AP1, PIK3R1, PIK3R5, PITPNA, PITPNB, PITPNC1, PLA2G4A, PLAUR, PLEK, PLK3, PLSCR1, PLTP, PLVAP, PLXNA2, PML, POLR2A, POMP, PPARD, PPARG, PPIA, PPIL4, PPP1R10, PPP1R15A, PPP4C, PPRC1, PRDX6, PRKCH, PRNP, PRR5, PSD3, PSTPIP2, PTDSS1, PTGER4, PTGS2, PTK2B, PTPN1, PTPN2, PTPN6, PTPRJ, PTTG1IP, PXDC1, RAB1A, RAB20, RAB27A, RAB31, RAB5A, RAB7A, RAB7B, RAB8B, RALY, RAMP1, RANBP2, RANBP9, RAP1A, RAP1B, RAPGEF1, RAPH1, RASA2, RASA3, RASGEF1B, RASGRP3, RASSF5, RB1, RBBP8, RBM47, RBPJ, RCAN1, RCOR1, REL, RELB, RGCC, RGL1, RHEB, RHOB, RHOQ, RILPL2, RIN2, RIPK1, RIPK2, RLF, RLIM, RNF11, RNF122, RNF149, RNF168, RNF19A, RNF19B, ROCK1, RP2, RPF2, RPS16, RRBP1, RTN1, RUBCN, RUNX1, RYBP, S100A11, SAMD4B, SAMD8, SAR1A, SASH1, SAT1, SCIMP, SCIN, SCYL1, SDC2, SDCBP, SEC16A, SEH1L, SEL1L3, SERF2, SERPINB9, SESN3, SESTD1, SETD7, SGK1, SH2B3, SH3BP5, SH3GL1, SH3GLB1, SHOC2, SIAH2, SIK3, SIPA1L1, SIRAL2, SKI, SKIL, SLC11A1, SLC12A6, SLC16A10, SLC16A3, SLC25A25, SLC25A3, SLC25A33, SLC26A2, SLC26A3, SLC2A3, SLC38A2, SLC4A7, SLC7A1, SLC8A1, SLCO3A1, SMAD7, SNAPC1, SNX8, SNX9, SOBP, SOCS6, SPAG9, SPI1, SPP1, SPRED1, SPRED2, SPRY2, SPTLC2, SPTLC3, SRA1, SRC, SREBF1, SRGAP1, SRGAP2C, SRGN, SRSF3, SRSF7, ST3GAL1, STAT3, STAT6, STAU1, STIP1, STK17B, STK38L, STK4, STK40, STRAP, STX11, STX4, SUPT6H, SYAP1, SYNJ1, SZRD1, TAL1, TAMALIN, TAOK3, TASL, TBC1D30, TBC1D8, TBK1, TCF7L2, TENT4A, TET2, TEX14, TFRC, TGFBI, TGFBR1, THBS1, THEMIS2, THRB, TIPE3, TLE3, TLE4, TMBIM1, TMED5, TMEM106A, TMEM156, TMEM163, TMEM236, TMEM39A, TMEM63B, TMEM88, TMOD1, TMPO, TNF, TNFRSF10D, TNFRSF11A, TNFRSF1B, TNFSF18, TOB2, TOM1, TOR1AIP2, TP53BP2, TPD52, TPD52L2, TPM3, TPM4, TPRG1, TPST2, TPT1, TRA2B, TRAFD1, TRAPPC10, TRIB1, TRIM26, TRPS1, TRPV2, TSC22D2, TSHZ3, TTYH3, TUT7, TWSG1, TYMP, TYROBP, UBAC2, UBAP1, UBAP2L, UBASH3B, UBE2J1, UBR4, UBTD2, UPP1, USP36, USP4, USP53, UST, UTP4, VAPA, VASH1, VASP, VAV3, VEGFA, VENTX, VHL, VMP1, VPS26A, VPS37B, VPS37C, VSIG4, WBP1L, WDR1, WDR82, WDR91, WSB2, WTAP, XBP1, YBX1, YPEL5, YTHDF3, YWHAQ, YWHAZ, ZBTB16, ZC3H4, ZFP36, ZFP36L1, ZNF217, ZNF267, ZNF277, ZNF331, ZNF33A, ZNF787, ZNFX1, ZNG1B, ZSWIM6, ZYX
Column: mmc3.xlsx-TAM_markers_in_paired_data-Unnamed_5

Genes (159): ABCA1, ABCC5, ABHD12, ACER3, ADCY3, ALOX15B, AMDHD2, AP1S3, AP2A2, APOC1, ARHGAP10, ARRDC2, ASAH1, ASAP1, ATG7, ATP1B1, BMP2K, BNC2, CAMKK1, CCDC91, CCNG2, CD84, CEBPA, CERT1, CHKA, CPM, CPVL, CREG1, CRTAP, CTSL, CUEDC1, CXCR4, CYFIP1, CYSTM1, DENND2B, DENND2D, DENND4C, DENND5B, DICER1, DNAAF9, DOP1B, DPEP2, DPYD, EEPD1, EPHB1, FAM149A, FAM20A, FARP1, FGR, FMN1, FMNL2, FNDC3B, FNIP2, FRMD4B, FTL, GADD45G, GAS7, GCLC, GLDN, GNB4, GPD2, GPNMB, GPR137B, GRAMD1B, GSDME, GTF2IRD1, HRH1, IER5L, IQGAP2, ITGAX, KCNJ5, KCNMA1, KLHL6, LGALS3, LGMN, LIPA, LPL, LRRC39, MACROH2A1, MAFB, MAN1A1, MED13L, MERTK, MFHAS1, MGAT1, MGAT5, MITF, MS4A4A, MTSS1, MYO1E, MYO9B, NHSL1, NLK, NPL, PAPOLG, PDE4DIP, PDE7A, PDE8A, PDGFC, PIK3IP1, PLA2G7, PLCL1, PLIN2, PPARG, PPT1, PRKCE, PSME4, PTPRG, PXN, RALGAPA2, RAMP1, RAP2B, RASSF3, RDX, RGCC, RMND5A, RNF13, RNF130, RRAGD, RTTN, SAMD4A, SCIN, SDK1, SEC14L1, SH3PXD2A, SLC11A2, SLC18B1, SLC19A2, SLC22A23, SLC26A11, SLC35E3, SLC36A1, SLC37A2, SLC47A1, SMCO4, SNX24, SNX29, SNX30, SORBS3, SPIRE1, STARD13, STEAP1B, STRBP, SUSD1, SWAP70, TBC1D2, TEX2, TIPARP, TMEM117, TNFAIP2, TRAF5, TSPAN14, TUT7, UAP1L1, UGCG, WIPF3, XYLT1, ZC3H12C, ZFAND5
Column: mmc3.xlsx-TAM_markers_in_paired_data-Unnamed_6

Genes (134): ACAP3, ACTB, ADAMTSL2, ADGRB3, ADGRL3, ADGRV1, AFF3, ARPP21, ATP13A4, B4GALT1, BIN1, BTG2, C3, C3AR1, CADM2, CADPS, CCL3, CCL4, CCL4L2, CCNL1, CD83, CH25H, CNTN1, CNTNAP2, COL11A1, CSF2RA, CSMD1, CSMD3, CTNND2, DCC, DCLK1, DCLK2, DDX3X, DGKB, DLGAP1, DPP10, DPP6, DPYSL3, DUSP6, EGR1, EGR2, EGR3, ERBB4, ETV1, EYA1, FGF14, FOS, FOSB, FRY, FYN, GALNT13, GPM6A, GRIA2, GRIA4, GRID2, IER2, IER3, IL1B, IPCEF1, ITPR2, KCND2, KCNIP4, KCNQ3, KLF6, LHFPL3, LRP1B, LRRTM4, LSAMP, LTC4S, LUZP2, LYVE1, MAML2, MAP2, MCL1, MDGA2, MKNK1, MMP16, MRC1, NALF1, NAV2, NAV3, NCAM1, NCAM2, NFKBID, NLGN1, NPAS3, NRG3, NRXN1, NTM, NTRK2, NTRK3, NXPH1, OLR1, OPCML, OPHN1, PCDH15, PCDH7, PCDH9, PDK4, PEAK1, PER1, PHYHIPL, PLCB1, PPP2R2B, PRKCA, RAPGEF4, RGL1, RIMS2, RORA, RYR1, SCN1A, SEMA5A, SEZ6L, SGCD, SIRAL2, SKIL, SLC4A4, SLC9A9, SMAP2, SNTG1, SOCS6, SOX6, SPTLC2, SRGN, ST6GAL1, SYNDIG1, TAL1, TEX14, TMEFF2, TNF, TNFRSF25, TRA2B, USP53, VSIG4
Column: mmc3.xlsx-TAM_markers_in_paired_data-Unnamed_7

Genes (577): ABCA1, ABCC3, ABCG1, ABHD2, ABLIM3, ACADVL, ACKR3, ACSL1, ACSL3, ACTN1, ACTN4, ACTR1B, ACVR1, ADAM8, ADAM9, ADAMTS6, ADARB1, ADCY3, ADM, ADSS1, AGAP1, AGFG1, AGO2, AGPAT4, AHI1, AHNAK, AK4, ALOX5, AMZ1, ANGPTL4, ANK2, ANKRD12, ANPEP, ANXA1, ANXA2, APBB3, APLP2, AQP4, AQP9, ARHGAP10, ARHGAP18, ARHGEF3, ARID5B, ARL4C, ARL8B, ARMC2, ARRDC3, ASAP1, ASPH, ATF3, ATF5, ATP11B, ATP13A3, ATP9B, AVPI1, AZI2, B2M, B4GALT5, BACH2, BASP1, BCAT1, BCKDK, BCL2L11, BCL6, BEX3, BHLHE40, BLOC1S2, BNIP3, BNIP3L, BTG1, BZW1, C5AR1, C5AR2, CADM1, CARD19, CBLB, CD109, CD163, CD163L1, CD44, CD72, CD9, CD93, CDC42BPA, CDCP1, CDK14, CDK16, CELSR1, CEMIP2, CEP112, CERK, CFAP96, CHID1, CHLSN, CHST15, CIMAP1B, CISD2, CITED2, CLEC2B, CLEC5A, CLIC4, CLIP4, CLU, COL27A1, COL4A1, COL4A2, COLEC12, CPNE8, CREB5, CRTC3, CSGALNACT2, CSTB, CTDSP1, CTNNA2, CTNNB1, CTSA, CTSL, CXADR, CXCL8, CXXC5, CYTH1, CYTIP, DAPK1, DARS1, DCLK2, DDIT4, DDR2, DDX41, DENND5A, DHRS3, DHX34, DHX40, DMXL2, DNAH11, DNMBP, DOT1L, DPP4, DPYD, DTNA, DUSP1, DUSP4, DYNC2I1, EAF1, EEPD1, EFEMP1, EFEMP2, EFNA5, EGLN1, EGLN3, EIF2AK3, ELF2, ELL, ELL2, EMD, EMILIN2, EMSY, ENAH, ENO1, ENO2, ENOSF1, EPB41L1, EPB41L3, ERGIC1, ERO1A, ERRFI1, ESYT2, ETS2, ETV3, EYA2, F3, FADS3, FAM107B, FAM110B, FAM114A1, FAM13A, FAM162A, FAM20A, FAM20C, FBP1, FCAR, FCGR2A, FCGR2B, FCHO2, FGF13, FGFR1, FLNA, FLNB, FLT1, FMNL2, FN1, FNDC3A, FNDC3B, FOSL2, FPR3, FRMD4B, FTH1, FTL, FYN, GABARAPL1, GABPB1, GADD45B, GAP43, GAPDH, GAS2L3, GBE1, GFAP, GFOD1, GK, GK3, GLIPR2, GLIS3, GLUL, GNA12, GNA13, GNA15, GOLGA8B, GOLIM4, GPAT4, GPC6, GPI, GPNMB, GPRIN3, GRAMD4, GRB2, GRIK2, GTF2IRD1, GYS1, HECTD1, HIF1A, HILPDA, HIP1, HIVEP1, HIVEP2, HK2, HLA-A, HMOX1, HPCAL1, HPS3, HS2ST1, HSDL2, HSF4, HSP90B1, HSPA5, HSPA6, IFNGR2, IGF2R, IL15, IL4I1, INF2, INSIG1, INSIG2, IPMK, IQGAP1, IQGAP2, IQSEC1, IRAK1, ITGB1, ITGB8, ITSN1, JARID2, KCNAB2, KCNE1, KCTD20, KDM3A, KDM4B, KDM7A, KIF13A, KIF13B, KIF1B, KIFC3, KMO, KYNU, LAPTM4A, LDHA, LDLRAD3, LILRB3, LIMD1, LNPK, LONP1, LONRF3, LPCAT1, LRRFIP1, LSP1, MACF1, MAFF, MALT1, MAMLD1, MAP1B, MAP2K1, MAPK13, MAPK6, MB21D2, MCTP1, MCUB, ME1, METRNL, MGAM, MGAT1, MICAL2, MIMS1, MLLT3, MMP19, MOB3B, MORF4L2, MPP1, MRAS, MSR1, MT1E, MT1G, MT1X, MT2A, MXD1, MXI1, MYO10, MYO1G, MYO5A, MYO9B, NAMPT, NCF2, NDEL1, NDRG1, NDST1, NEDD4L, NEK6, NFIB, NFIL3, NGLY1, NIBAN1, NIBAN2, NKAIN3, NLRP3, NOVA1, NPEPPS, NPL, NR4A3, NRP1, NRP2, NUP58, NUPR1, OOEP, OSBPL8, OSTC, OXSR1, P4HA1, P4HB, PAM, PAPSS2, PARP4, PAX8, PC, PCBP3, PCGF5, PCNX1, PCSK5, PDE4B, PDE4D, PDE8A, PDK1, PFKFB3, PFKFB4, PFKP, PGBD5, PGD, PGK1, PGM1, PGS1, PHC2, PHF21A, PHYHIPL, PIF1, PIK3CB, PIR, PITPNC1, PKM, PLAUR, PLEKHA8, PLEKHG2, PLIN2, PLOD2, PLTP, PLXNC1, PMP2, PMP22, PNCK, POFUT4, PPARD, PPFIA4, PPME1, PPP1CB, PPP1R3B, PRKAG2, PSD3, PSMC6, PTK2B, PTPN1, PTPN12, PTPN22, PTPRM, PTPRZ1, PXK, PYGB, QTGAL, RAB1A, RAB20, RAB27A, RAB42, RAB7B, RAB8B, RALA, RALGDS, RAPGEF1, RASGRP3, RBPJ, RCAN1, RFTN1, RFX2, RGCC, RGS2, RHOH, RHOQ, RIC1, RLF, RNF144B, RNF149, RNF24, RNMT, RORB, RUNX3, RXRA, S100A10, S100A6, SAMSN1, SAP30, SASH1, SAT1, SBNO2, SCD, SDC2, SDCBP, SEC24A, SEC24D, SEL1L3, SESTD1, SFXN3, SH3BP5, SH3PXD2A, SH3PXD2B, SHC3, SIK3, SIPA1L1, SLC11A1, SLC16A10, SLC16A3, SLC17A9, SLC22A15, SLC25A19, SLC2A1, SLC2A3, SLC36A4, SLC38A2, SLC38A6, SLC39A8, SLC41A2, SLC44A5, SLC6A6, SLC6A8, SLC75A1, SLC7A5, SLCO4A1, SMIM3, SMOX, SNAPC1, SNTB1, SNX25, SNX8, SNX9, SOBP, SOCS3, SOX5, SPACA6, SPAG9, SPARCL1, SPP1, SRGN, SRP54, SSH1, ST14, ST18, STAT3, STK10, STX4, STXBP1, SULF2, SYTL3, TALDO1, TBC1D2, TBC1D8, TBK1, TBL1X, TCAF2, TEC, TENT5A, TES, TET2, TFRC, TGFB2, TGFBI, TGIF1, THRB, TMEM140, TMEM181, TMEM184B, TMEM41B, TMEM51, TMSB10, TNFAIP8, TNFRSF14, TNFRSF21, TNIK, TNS1, TNS3, TOM1, TP53BP2, TPI1, TPRG1, TREM1, TRIO, TRPC1, TRPS1, TSHZ3, TUBA1A, TUBB6, TUBGCP2, TULP3, TUT7, TXNDC11, TXNRD1, TYMP, UBA1, UBA6, UBASH3B, UBC, UBXN2B, UGP2, UPP1, USP36, VAV3, VCAN, VDR, VEGFA, VIM, VMP1, VPS26A, WDR45B, WHRN, WNT5A, WSB1, XPNPEP1, YEATS2, ZBTB21, ZBTB25, ZC3H3, ZCCHC2, ZDHHC20, ZFP36, ZFYVE28, ZHX2, ZMYND8, ZNF208, ZNF292, ZNF331, ZNF395, ZNF516, ZNF654, ZNF704, ZNF804B, ZNRF1
Column: mmc3.xlsx-TAM_markers_in_paired_data-Unnamed_8

Paper: PMC10694621 (part 8 of 8)
